Paper: PMC4153914
Gene lists read by software from the paper's tables and supplementary files (Rummagene). Names were converted to human gene symbols, whatever the organism studied; row order is not kept.

Column: 12906_2013_Article_1886.nxml--Variable
Caption: Table **4**  Immunological measures of both groups at three assessment timesCD19CD4CD8CD56CD71CD97CD134CD137
Genes (7): CD4, TFRC, NCAM1, TNFRSF9, CD19, TNFRSF4, CD8A
